Paper: PMC5314323
Gene lists read by software from the paper's tables and supplementary files (Rummagene). Names were converted to human gene symbols, whatever the organism studied; row order is not kept.

Column: srep42961.nxml--Gene_name
Caption: p-value < 0.05. The iTRAQ results of these 11 biomarker candidates are summarized in **Table 2**  List of Biomarker candidates with iTRAQ ratio. PCa/Neg., average ratio of prostate cancer to negative. GS6/Neg., average ratio of GS6 prostate cancer to negative. GS8–9/Neg., average ratio of GS8–9 prostate cancer to negativeSCINAMBPFABP5CHMP4CCHMP2BBAIAP2GRNSYTL2CALRCHMP4ADNPH1
Genes (11): CALR AMBP CHMP4C CHMP2B SCIN SYTL2 DNPH1 GRN FABP5 CHMP4A BAIAP2
